Gene lists read by software from the paper's tables and supplementary files (Rummagene). Names were converted to human gene symbols, whatever the organism studied; row order is not kept.

Genes (114): TENM2, ECM1, CISH, RGPD8, MGAT3, FZD1, DEPP1, GNG11, SERPINA2, FHOD1, HILPDA, COL21A1, MINAR1, CSRNP3, HEY1, ELN, SYNDIG1, TNFRSF19, IGSF21, HTRA3, BCL6, PCOLCE, ADPRHL1, PKNOX2, PAQR4, DDIT3, N4BP2L1, CTC1, VAT1L, PPEF1, VEGFA, CPZ, THBS3, LRRC17, EEIG2, RAMP3, COL5A2, FZD2, HERC3, MAFF, PCK1, SPARC, GNG2, RSPO2, PDZD4, APOD, CLEC11A, CCNL1, MAP3K9, UBE2QL1, GPR78, SCARA5, PPP4R4, C10orf71, BEX2, PKMYT1, ACP5, GM2A, PRADC1, ANGPTL1, ZNF385A, TACC3, PFKFB4, CTSK, NEFH, FBLN5, SLC6A15, CD4, OLFML3, CDK6, C4B, S100A4, ERN1, TPPP3, ADAMTS2, EFNB3, HCFC1R1, PDGFC, MMP11, CDK5, COL3A1, SPON1, SFRP4, FST, POGLUT2, EML1, ADSS1, ADM, ARHGDIB, DYNLT2, CRIP1, POSTN, IL31RA, CTH, MEX3B, C1QL1, C2, IFRD1, KHDRBS3, LONRF3, LSMEM1, MXRA8, CLEC3B, ADAMTS16, HPN, TMEM37, AVPI1, GPC1, PRSS35, GPX8, ELF3, IFI44, NID2, PDGFRL
Column: Table1.xlsx-Supplementary_Table_1-Unnamed_1

Genes (31): SFRP4, SPON1, COL3A1, GPC1, ECM1, ADAMTS2, S100A4, VEGFA, ANGPTL1, PCOLCE, SERPINA2, CLEC3B, MMP11, THBS3, C1QL1, CTSK, RSPO2, POSTN, ELF3, HPN, FST, COL5A2, CLEC11A, COL21A1, PDGFC, NID2, HTRA3, ADAMTS16, FBLN5, ELN, SPARC
Column: Table1.xlsx-Supplementary_Table_1-Unnamed_4

Genes (32): GORAB, RGCC, GLUL, RASSF1, PLEC, IL16, SLTM, ARHGEF12, RPL41, COL6A3, GAPVD1, DMKN, MAPK9, BCLAF1, TMUB2, IARS1, WWP2, TIMM8B, CALD1, HELQ, TCFL5, BCAT1, MBNL1, PDK1, RPL22L1, CAPN7, BRD10, MACF1, WTAP, IL1R1, TBCK, AMOTL1
Column: Table1.xlsx-Supplementary_Table_2-Unnamed_2; Table1.xlsx-Supplementary_Table_2-Unnamed_3

Paper: PMC12748231
